Paper: PMC5785701 (part 1 of 3)
Gene lists read by software from the paper's tables and supplementary files (Rummagene). Names were converted to human gene symbols, whatever the organism studied; row order is not kept.

Column: main.nxml--Cone_Population
Caption: extracellular matrix (ECM), and cell adhesion, in addition to genes with currently undefined function (**Tables 1**)  Notable Genes from Cone-Enriched Gene Signature with High Fold ChangesUpregulated in early and late conesPDE6CGUCA1APDE6HARR3RXRGTHRBGNAT2CNGB3known photoreceptor associated genesRP1L1CACNA2D4LRIT3SLC12A5SAMD7SLITRK6CC2D2ARGS11RPGRIP1EGFLAMRD3developmentPRR15GREM2KREMEN2HEG1LIPGBMP7THBS4SLC39A5synaptic processing/neurotransmissionKCNB2KCNB1ASIC1KCNG2non-coding RNA genesCTD-2034I21.1CTD-2050N2.1TNK2-AS1Upregulated in early conesnegative regulator of Wnt signalingnervous system developmentsynaptic processingUpregulated in late conesPCDHAC1MATN2photoreceptor outer segmentphototransductioncilia functioninterkinetic nuclear migrationcell differentiation and proliferation
Genes (33): ARR3, ASIC1, BMP7, CACNA2D4, CC2D2A, CNGB3, EGFLAM, GNAT2, GREM2, GUCA1A, HEG1, KCNB1, KCNB2, KCNG2, KREMEN2, LIPG, LRIT3, MATN2, PCDHAC1, PDE6C, PDE6H, PRR15, RD3, RGS11, RP1L1, RPGRIP1, RXRG, SAMD7, SLC12A5, SLC39A5, SLITRK6, THBS4, THRB

Column: mmc2.xlsx-Table_S1-Supplementary_Table_1_Significantly_upregulated_genes_in_human_foetal_GFP_samples_related_to_Figure_2
Caption: gene signature. Color represents the combined score from Enrichr (see Figures S2 and S3; **Table S1**)  Document S2. Tables S1–S5
Genes (2012): AACS, AAK1, AARS1, ABCA3, ABCA4, ABCA7, ABCB8, ABCC1, ABCC10, ABCC5, ABCC6, ABCC8, ABCF3, ABCG1, ABCG4, ABHD14A, ABHD2, ABHD3, ABHD8, ABL2, ABR, ABTB2, ACAD8, ACBD4, ACBD5, ACLY, ACOT7, ACOT8, ACP2, ACSL1, ACSL6, ACTL6B, ACTN1, ACTN4, ACVR2A, ACY1, ADAM11, ADAM19, ADAM9, ADAMTS3, ADAMTSL2, ADAR, ADAT1, ADCY1, ADCY2, ADCY5, ADCY9, ADD1, ADD3, ADGRV1, ADNP, AFAP1, AFF1, AFF2, AGAP1, AGBL4, AGGF1, AGL, AGPAT3, AGPAT4, AGTPBP1, AHI1, AHNAK2, AHR, AIFM1, AIPL1, AJM1, AK7, AK8, AKAP1, AKAP13, AKAP9, AKNA, AKT3, ALDH1A1, ALDH5A1, ALS2, AMBRA1, AMER2, AMN1, AMPD2, AMPH, AMY2B, ANK2, ANKH, ANKMY2, ANKRD17, ANKRD29, ANKRD33, ANKRD42, ANKRD45, ANKRD53, ANKS6, ANO2, ANOS1, ANTXR2, AOPEP, AP1B1, AP1G1, AP1S3, AP2B1, AP3M2, AP5B1, APLP1, APMAP, APOE, APOO, AQP11, AR, ARAP1, ARB2A, AREL1, ARF3, ARFGEF1, ARHGAP39, ARHGAP4, ARHGAP45, ARHGDIG, ARHGEF10L, ARHGEF11, ARHGEF16, ARHGEF25, ARHGEF4, ARHGEF9, ARID1B, ARID3B, ARL4D, ARL6, ARL6IP5, ARMC5, ARMC9, ARMH3, ARR3, ARRB1, ARRDC4, ASB13, ASIC1, ASIC4, ASMT, ASPHD2, ASXL1, ATCAY, ATG16L1, ATG9A, ATP11A, ATP13A1, ATP13A2, ATP1A3, ATP1B2, ATP2B1, ATP5F1A, ATP5MC1, ATP6AP1, ATP6V0A1, ATP6V0D2, ATP6V0E2, ATP6V1A, ATP6V1B2, ATP6V1H, ATP7B, ATP8A1, ATP8A2, ATP9A, ATRX, ATXN7L3B, AZIN1, AZIN2, B3GALNT2, B3GALT6, B3GAT1, B3GAT2, B3GAT3, B4GALT1, B4GALT2, B4GAT1, BACE1, BACH1, BACH2, BAG1, BAG6, BAIAP2, BAZ2A, BAZ2B, BBS2, BBS4, BBS5, BBS7, BCAR1, BCHE, BCL2L1, BCL2L2, BCOR, BICD1, BICD2, BICDL1, BICRAL, BID, BIN1, BIRC6, BIVM, BLOC1S2, BMP2, BMP7, BMPER, BOC, BPTF, BRAT1, BRD3OS, BRPF3, BSN, BSPRY, BTBD1, BTBD3, BTRC, BZW2, C10orf95, C11orf96, C12orf60, C12orf76, C15orf61, C1GALT1, C1QBP, C1QL3, C1orf115, C1orf122, C1orf226, C21orf91, C2CD2, C2CD2L, C2CD5, C3orf18, C6orf136, C7orf33, C9orf40, CA11, CA13, CA2, CABIN1, CABLES1, CABP2, CABP4, CABP7, CACFD1, CACNA1F, CACNA1G, CACNA1H, CACNA2D1, CACNA2D4, CACNB2, CACNG4, CADM2, CADPS, CALCOCO2, CAMK1D, CAMK2B, CAMK2G, CAMKK1, CAMKV, CAMSAP1, CAMSAP3, CAMTA1, CAND1, CANX, CARM1, CARNMT1, CASC3, CASD1, CASQ1, CATSPER2, CATSPERT, CC2D1A, CC2D2A, CCAR2, CCDC126, CCDC134, CCDC14, CCDC141, CCDC148, CCDC157, CCDC191, CCDC54, CCDC6, CCDC60, CCDC78, CCDC82, CCDC85C, CCDC88B, CCDC88C, CCDC93, CCNB2, CCNB3, CCND2, CCNJL, CCSER1, CD163, CD19, CD302, CDC42BPB, CDCA3, CDH23, CDHR1, CDK17, CDK20, CDK5R1, CDK5R2, CDK8, CDKL5, CDKN1B, CDKN2B, CEBPB, CELF3, CELSR2, CENPF, CEP120, CEP164, CEP170B, CEP19, CERCAM, CERKL, CERS4, CERS5, CES2, CES4A, CFAP47, CFAP69, CFAP91, CFAP99, CGREF1, CHCHD10, CHFR, CHGA, CHGB, CHN1, CHODL, CHRM3, CHRM4, CHRNA3, CHRNA5, CHRNB2, CHRNB4, CHTF18, CIMIP2C, CIPC, CISD1, CITED1, CKAP5, CKMT1A, CKMT1B, CLASP1, CLASP2, CLBA1, CLCN3, CLCN4, CLEC16A, CLEC4F, CLIP3, CLIP4, CLMB, CLMN, CLN6, CLPB, CLPTM1L, CLSTN1, CLSTN2, CLSTN3, CLTB, CLTC, CLUH, CLXN, CMTR1, CNGA3, CNGB1, CNGB3, CNNM4, CNST, CNTN1, CNTNAP2, CNTNAP5, COBLL1, COG6, COL16A1, COL4A3, COL5A1, COMTD1, COQ10A, CORO2A, CORO2B, COTL1, COX14, COX15, COX20, COX7A1, CPA1, CPD, CPE, CPEB2, CPEB3, CPEB4, CPLX1, CPLX2, CPLX4, CPQ, CRABP2, CRACR2B, CRAMP1, CRB2, CREBL2, CREG1, CREG2, CRHR1, CRISP2, CRMP1, CROT, CRX, CS, CSDC2, CSRNP2, CSTPP1, CTBP1, CTBP2, CTC1, CTH, CTPS1, CTR9, CUEDC1, CUL1, CUL2, CUL4A, CUL4B, CXADR, CYB561, CYB561D1, CYB5D1, CYBA, CYFIP2, CYP2C8, CYP2E1, CYTH1, DAP3, DBH, DCAF1, DCAF8, DCLK2, DCPH1, DCT, DCTN1, DCTN4, DCTN5, DCX, DDB1, DDHD2, DDIT4, DDN, DDX25, DELE1, DENND1B, DENND5A, DENND6B, DEPP1, DERL1, DGKD, DHDDS, DHRS7, DHX9, DICER1, DIMT1, DIP2B, DIXDC1, DKK3, DLD, DLG1, DLG4, DLGAP3, DLL3, DMAC1, DMAC2L, DMD, DMWD, DMXL2, DNAAF9, DNAJC10, DNAJC28, DNAJC5, DNAJC6, DNM1, DNM1L, DNMT1, DNMT3B, DOC2A, DOC2B, DOCK8, DOCK9, DOP1A, DOP1B, DPCD, DPF3, DPP10, DPP3, DPP4, DPYSL3, DPYSL5, DRC11, DRC2, DST, DTX1, DTX3, DUSP18, DUSP2, DUSP26, DUSP5, DUSP8, DYNC2H1, DZIP3, E2F3, E4F1, ECH1, ECHDC2, ECI1, EDA2R, EDEM3, EDIL3, EEA1, EEF2K, EEIG2, EFCAB11, EFHC1, EFHC2, EFR3A, EGFLAM, EIF4G1, EIF4G2, EIF4G3, ELFN1, ELOVL2, ELOVL3, ELOVL4, ELOVL6, ELP1, ELP5, EMB, EML1, EML5, EML6, ENAH, ENDOV, ENGASE, ENO2, ENSA, ENTPD6, ENTPD8, EOGT, EP300, EPAS1, EPB41L3, EPB41L5, EPHA10, EPHA8, EPHX1, EPRS1, EPS8, ERC2, ERMAP, ESRRG, ESYT3, ETFA, ETFBKMT, ETNK2, EVI5L, EVL, EXOC2, EXOC6, EXTL1, EYS, F5, FAAH, FABP12, FAF1, FAM107A, FAM117A, FAM124A, FAM135A, FAM135B, FAM161A, FAM167A, FAM174B, FAM20B, FAM219B, FAM222A, FAM234B, FAM47C, FAM78B, FANCG, FARP2, FASN, FASTK, FASTKD1, FBLL1, FBRSL1, FBXL16, FBXL17, FBXO10, FBXO2, FBXO31, FBXO44, FBXO9, FBXW2, FCHSD2, FEZ2, FEZF2, FGF13, FGGY, FH, FHAD1, FHIP2B, FHOD1, FHOD3, FILIP1L, FIMP1, FLACC1, FLII, FLNA, FLNC, FLYWCH1, FMN1, FMN2, FMNL2, FMNL3, FNDC10, FRMD4B, FRMPD1, FRMPD2, FSD1L, FSTL5, FTO, FYCO1, FYN, FZD4, G6PD, GABARAPL1, GABBR2, GABRB3, GABRG2, GABRR2, GAL3ST3, GALNT11, GALNT12, GALNT13, GALNT9, GARIN5A, GAS2L1, GAS7, GBA2, GBF1, GBP1, GCN1, GDAP1, GDI1, GDPD5, GET1, GFM1, GJD2, GLG1, GLS, GLS2, GLT1D1, GLYATL1, GNAL, GNAT2, GNAZ, GNB2, GNB3, GNB4, GNG4, GNGT2, GNPTAB, GOLGA1, GOLGA7B, GON7, GOT1, GOT2, GPC2, GPC5, GPC6, GPD1, GPHN, GPR137, GPR155, GPR160, GPR180, GPR27, GPR62, GPRIN1, GPSM1, GPX3, GRAMD1B, GRAMD1C, GREM2, GRHL1, GRIA3, GRIK2, GRIK3, GRIK4, GRINA, GRIPAP1, GRK1, GRK2, GRK4, GRM4, GRM6, GRSF1, GSC2, GSE1, GSG1, GSG1L, GSKIP, GSN, GSTA4, GSTP1, GTF3C1, GUCA1A, GUCA1B, GUCA1C, GUCY1A2, GUCY2D, GUF1, GUK1, GYS1, H1-3, H2AC6, HAGH, HBB, HCN1, HDAC5, HDAC6, HDDC2, HEATR3, HEG1, HELLS, HENMT1, HES2, HES6, HIP1R, HIPK1, HIPK2, HIVEP2, HK1, HLTF, HMBS, HMGA1, HMGCR, HMGN1, HMGXB3, HOMER1, HPS6, HR, HRH1, HS3ST3B1, HS6ST1, HSBP1L1, HSPA12A, HSPA4, HSPA6, HSPA8, HSPB8, HTT, HUWE1, HYPK, IARS1, IBTK, ICA1, ICA1L, ICMT, ID3, IDE, IDH3A, IFI27L2, IFI35, IFT122, IFT172, IFT22, IFT43, IFT57, IFT70A, IGDCC3, IGDCC4, IGF2R, IGFBP7, IGSF1, IGSF11, IGSF21, IGSF9, IHO1, IL13RA1, IL17D, ILRUN, IMPDH1, IMPG1, IMPG2, INA, INAFM2, INHBB, INPP5F, INPP5J, INPP5K, INPPL1, INSR, INTS1, INTS13, IPO13, IPO9, IQCE, IQGAP2, IQSEC1, IRAK1, IRGQ, IRS2, ISL2, ISLR2, ISM1, ITGA4, ITM2C, ITPK1, ITSN1, JAG1, JAG2, JAM2, JPH3, KANK1, KANSL3, KATNIP, KBTBD11, KCNAB2, KCNB1, KCNB2, KCNC4, KCNE1, KCNF1, KCNG2, KCNH6, KCNIP2, KCNK15, KCNS2, KCNT2, KCNV2, KCTD17, KCTD7, KDM4B, KDM4C, KDM5B, KDM5D, KIAA0319L, KIAA0513, KIAA1549L, KIAA1614, KIAA1755, KIDINS220, KIF1A, KIF1B, KIF21A, KIF21B, KIF23, KIF2A, KIF3B, KIF3C, KIF9, KIFAP3, KIFC3, KIRREL2, KLC1, KLC2, KLF10, KLF11, KLF13, KLF16, KLF6, KLHDC8B, KLHL12, KLHL18, KLHL29, KLHL4, KMT2D, KPNA3, KREMEN2, KRT6C, KRTAP16-1, KSR1, L1CAM, LANCL1, LANCL2, LAPTM4B, LARGE1, LARP4, LBH, LCLAT1, LCOR, LDAF1, LDLRAD4, LEMD1, LETM2, LGALSL, LGMN, LHFPL3, LHFPL4, LHPP, LHX3, LIG4, LIMA1, LIMD2, LIMK2, LIN28B, LIN7C, LINC02798, LINGO3, LIPG, LLGL2, LMCD1, LMLN, LMO3, LMO4, LMOD1, LOC122539214, LOXL1, LPCAT1, LPGAT1, LRATD2, LRBA, LRCH1, LRCH3, LRCH4, LRFN1, LRFN2, LRFN3, LRIT1, LRIT2, LRIT3, LRP6, LRRC10B, LRRC23, LRRC34, LRRC39, LRRC40, LRRC46, LRRC56, LRRC63, LRRC73, LRRC8B, LRRC9, LRRIQ1, LRRN2, LTBP2, LY75, LYPLA1, LYST, LZTFL1, LZTS1, LZTS3, MACF1, MADD, MAF, MAK, MALT1, MAML2, MAML3, MAMLD1, MAN1C1, MANEAL, MAOA, MAOB, MAP1B, MAP2, MAP3K12, MAP4, MAP6, MAP7, MAP7D2, MAP9, MAPK8IP1, MAPK8IP2, MAPK8IP3, MAPKAPK2, MAPKAPK3, MAPKBP1, MAPRE2, MAPRE3, MAPT, MARCHF1, MARCHF8, MARCHF9, MARS1, MAST1, MAST2, MATCAP1, MATCAP2, MATK, MATN2, MB21D2, MBLAC2, MBTPS1, MCC, MCF2, MCF2L, MCOLN1, MDK, MED24, MED25, MEF2A, MEF2C, MEF2D, MEGF9, MEIS2, METTL9, MFAP3L, MFAP4, MFN2, MFSD11, MGAT5B, MICAL1, MICU3, MINK1, MIPEP, MLF1, MLST8, MLXIP, MMD2, MMP15, MMP2, MOAP1, MOK, MON1B, MPL, MPP4, MPP7, MPPED2, MREG, MRPL15, MRPS25, MRTFA, MS4A6A, MSH2, MSH5, MSLN, MSN, MSR1, MT1F, MT2A, MTCL1, MTFR1, MTHFD1L, MTHFR, MTMR1, MTMR3, MTMR6, MTMR7, MTNAP1, MTOR, MTRR, MTSS1, MTX3, MVB12B, MVP, MXRA8, MYCN, MYH10, MYL4, MYL5, MYLK, MYO10, MYO16, MYO18A, MYO3B, MYO5A, MYO5B, MYO7A, MYOZ1, MYT1, NAA25, NANOS1, NANP, NAP1L5, NAPA, NAPB, NBEAL2, NBR1, NCAN, NCDN, NCKAP5, NCKAP5L, NCOA2, NCOR2, NCR3LG1, NDC80, NDFIP1, NDNF, NDOR1, NDRG3, NDUFB1, NDUFS1, NECAP1, NECTIN1, NEDD4, NEDD4L, NEGR1, NEIL2, NEK2, NES, NEURL1, NEUROD1, NFS1, NHERF2, NINL, NIPAL1, NIPAL2, NIPAL3, NISCH, NIT2, NLK, NLRP2, NME1, NME2, NME5, NMRK1, NMT1, NNAT, NOD1, NOL4L, NOL6, NOLC1, NOMO1, NOS1AP, NOTCH1, NOXA1, NPAS1, NPDC1, NPEPPS, NPHP4, NPM2, NPR2, NPTN, NPTX1, NR2F6, NRBP1, NRCAM, NRIP3, NRSN2, NRTN, NSD2, NSF, NSG1, NSUN5, NTM, NTNG2, NUCB1, NUDT14, NUMA1, NUP133, NUP188, NUP205, NUP210, NXNL1, NXNL2, NXPH4, OGDH, OGDHL, OGFRL1, OLAH, OLFM1, ONECUT3, OPA1, OPN1LW, OPN1SW, OPRD1, OR11H4, OR1N2, OR8A1, ORAI2, OSBP2, OSBPL8, OSCP1, OSTF1, OTUB2, OTUD4, OVGP1, P3H3, PABPC4, PACRG, PACS1, PACS2, PACSIN1, PACSIN2, PAFAH1B1, PAFAH2, PAK3, PAK4, PAK5, PAN2, PANK3, PANK4, PAQR4, PAQR9, PARD6B, PARP1, PARP10, PARVB, PAX6, PBX1, PBX3, PCARE, PCBD1, PCBP3, PCBP4, PCDH7, PCDHA13, PCDHAC1, PCDHAC2, PCLO, PCMTD2, PCNT, PCNX3, PCNX4, PCOLCE2, PCP4, PCSK1N, PDC, PDE10A, PDE1C, PDE4D, PDE6B, PDE6C, PDE6D, PDE6G, PDE6H, PDHA1, PDIA2, PDIA5, PDLIM4, PDP1, PDZD11, PDZD2, PEG10, PEG3, PEX1, PEX5L, PGAP6, PGBD5, PGD, PGGHG, PGM3, PGP, PGRMC1, PHACTR2, PHF23, PHKA1, PHLDA1, PHLDB2, PHLPP2, PHOSPHO1, PHTF1, PHTF2, PHYHD1, PI4KA, PIAS3, PICK1, PIERCE1, PIEZO1, PIGQ, PIGS, PIGZ, PINK1, PIP4K2C, PIP5K1C, PITPNM1, PITPNM2, PITRM1, PKIB, PKM, PKMYT1, PKP2, PLA2G12A, PLA2G5, PLAAT1, PLAGL2, PLBD2, PLCD3, PLCD4, PLCH2, PLD4, PLD6, PLEC, PLEKHA5, PLEKHA6, PLEKHA7, PLEKHB1, PLEKHB2, PLEKHH1, PLK1, PLP1, PLPP6, PLPPR1, PLPPR4, PLS1, PLTP, PLXDC1, PLXNA1, PLXNB1, PNCK, PNMA8A, PNMT, PNPLA3, PNPO, PODXL, PODXL2, POLR2A, POLR3A, POLR3G, POLR3H, POM121, POMGNT1, PPA1, PPEF1, PPFIA2, PPFIBP2, PPIC, PPIP5K1, PPM1E, PPM1J, PPM1L, PPM1N, PPP1R10, PPP1R14A, PPP1R15B, PPP1R16A, PPP1R21, PPP1R26, PPP1R3F, PPP1R9A, PPP2R1A, PPP2R2B, PPP2R5D, PPP2R5E, PPP3CB, PPP3CC, PPP4R4, PPP5C, PPP6R1, PRADC1, PRCD, PRDM9, PRDX1, PRELID2, PREP, PREPL, PRICKLE2, PRKACB, PRKAR2B, PRKCD, PRMT6, PRMT7, PRNP, PROM1, PRPF8, PRPH2, PRPSAP2, PRR15, PRR16, PRR30, PRSS23, PRSS33, PRTG, PRXL2A, PSD, PSKH2, PTGES2, PTGR1, PTGS1, PTK7, PTMS, PTN, PTP4A3, PTPDC1, PTPN13, PTPN3, PTPRG, PTPRN, PTPRN2, PUM2, PUS7L, PXDN, PXN, PXYLP1, PYCR2, PYGB, PYGO2, QPRT, QSOX2, QTGAL, QTRT2, RAB14, RAB26, RAB28, RAB30, RAB36, RAB3A, RAB3B, RAB3IP, RAB41, RABEP1, RABEPK, RABGAP1L, RABGGTA, RABL3, RACGAP1, RAI1, RAI14, RALGAPA1, RALGPS1, RALGPS2, RAMP1, RANBP2, RANBP3, RANGAP1, RAP1GAP2, RAP1GDS1, RAPGEF5, RASD1, RASGRF2, RASSF8, RAX, RAX2, RBFOX3, RBP1, RBP4, RC3H1, RCAN1, RCAN3, RCBTB1, RCN1, RCVRN, RD3, RDH10, RDH12, REEP2, REEP4, RELCH, RELL2, RERE, RETREG3, RFX5, RGL2, RGS11, RGS9, RGS9BP, RHBDD2, RHBDL1, RHCE, RHOBTB1, RHOT2, RHPN1, RIBC1, RIC3, RIDA, RIIAD1, RIMS2, RIMS4, RIOX2, RIPOR1, RMDN1, RNF10, RNF11, RNF149, RNF157, RNF170, RNF187, RNF19B, RNF214, RNF217, RNF227, RNF32, RNF6, RNGTT, ROBO2, ROGDI, ROM1, RORA, RP1, RP1L1, RPGR, RPGRIP1, RPL4, RPS6KA6, RPS6KL1, RRAD, RRAGD, RREB1, RRP1B, RS1, RSPH1, RSPH4A, RSPO1, RTBDN, RTKN, RTL6, RTN1, RTN4RL1, RUFY3, RUSC2, RXRG, S1PR3, SACS, SALL1, SALL2, SALL3, SAMD12, SAMD15, SAMD7, SARDH, SARM1, SAXO6, SBF1, SBK2, SCAMP1, SCAMP5, SCAP, SCAPER, SCARA3, SCART1, SCG3, SCMH1, SCN1B, SCN3B, SCN5A, SCRN1, SCTR, SDC2, SDC3, SDK2, SEC14L5, SEC16A, SEC23B, SEC24B, SELENBP1, SELENOI, SEMA3F, SEMA4B, SEMA6B, SEMA6D, SEPTIN4, SERPINF1, SETD3, SETDB2, SEZ6, SEZ6L2, SFMBT1, SFXN3, SGCD, SGIP1, SGK1, SGSM2, SGSM3, SGTA, SH3BP4, SH3D19, SH3GL2, SH3KBP1, SHANK2, SHISAL1, SHLD2, SHROOM2, SHROOM3, SHTN1, SIAE, SIK3, SIL1, SIRPA, SIRPB1, SKIL, SLC12A2, SLC12A5, SLC12A6, SLC13A2, SLC16A6, SLC17A5, SLC17A7, SLC1A2, SLC1A4, SLC1A6, SLC1A7, SLC20A1, SLC23A2, SLC24A2, SLC24A4, SLC25A12, SLC25A13, SLC25A14, SLC25A22, SLC25A27, SLC25A29, SLC25A35, SLC26A6, SLC27A4, SLC29A2, SLC29A3, SLC29A4, SLC2A11, SLC2A6, SLC2A9, SLC30A2, SLC30A9, SLC35D4, SLC38A1, SLC38A10, SLC38A3, SLC38A5, SLC38A7, SLC39A5, SLC40A1, SLC41A1, SLC43A2, SLC44A1, SLC44A3, SLC44A5, SLC46A1, SLC46A3, SLC4A2, SLC4A3, SLC4A8, SLC66A2, SLC68A1, SLC6A15, SLC6A19, SLC6A6, SLC6A8, SLC7A1, SLC7A5, SLC8A1, SLC9B2, SLCO4A1, SLITRK6, SLX4IP, SMAP2, SMARCA1, SMC1A, SMC3, SMG5, SMIM10L2A, SMIM13, SMIM24, SMTN, SNAP25, SNAP91, SNCB, SNPH, SNX11, SNX14, SNX21, SNX29, SOCS2, SORCS2, SORL1, SOX11, SPACA9, SPAG8, SPARC, SPAST, SPATA18, SPATA2, SPATA46, SPATA6, SPECC1, SPECC1L, SPEF1, SPINK4, SPINT2, SPIRE1, SPON2, SPRYD3, SPSB1, SPTAN1, SPTBN1, SPTBN5, SRCAP, SREBF2, SRL, SRM, SRRM3, SRRM4, SSH1, SSTR2, SSTR5, ST3GAL4, ST3GAL5, ST8SIA2, STARD7, STAT2, STC1, STK11IP, STK24, STK26, STK35, STK36, STMN2, STMN3, STMN4, STPG1, STRA6, STRADB, STRC, STRIP2, STT3B, STX12, STX3, STXBP1, STXBP2, STXBP5L, SUGP2, SULT1A1, SUN1, SUSD1, SUSD2, SUSD4, SV2A, SV2B, SVOP, SYCE1L, SYCE3, SYCP2L, SYK, SYN1, SYN2, SYNC, SYNDIG1, SYNGR1, SYNJ1, SYP, SYS1, SYT1, SYT14, SYT4, SYT7, SYT9, SZT2, TAF1B, TAF1C, TAFA3, TAFA4, TAGLN3, TAOK2, TAPT1, TARS2, TASOR, TBC1D10A, TBC1D16, TBC1D24, TBXAS1, TCAF1, TCF20, TCHP, TCN2, TCOF1, TCTA, TCTN1, TEAD3, TECPR1, TELO2, TENT4B, TET3, TEX261, TFDP2, TFRC, THBS4, THEM4, THEM6, THOP1, THRB, THRSP, THSD7A, TIAM2, TIGAR, TIGD2, TJP3, TKFC, TLCD3B, TLE1, TLK2, TLN2, TLX2, TMED8, TMEM108, TMEM127, TMEM129, TMEM130, TMEM132C, TMEM135, TMEM14A, TMEM14B, TMEM150C, TMEM151A, TMEM151B, TMEM164, TMEM175, TMEM177, TMEM179, TMEM201, TMEM232, TMEM244, TMEM268, TMEM38A, TMEM38B, TMEM53, TMEM54, TMEM72, TMEM86A, TMOD2, TMPRSS6, TMSB10, TMSB4X, TMX4, TNC, TNFAIP1, TNFAIP3, TNFRSF19, TNK2, TNKS2, TOB2, TOM1L2, TOMM70, TOX, TP53BP2, TP53I11, TP53INP1, TP53INP2, TPBG, TPCN1, TPD52, TPM1, TPM2, TPMT, TPRG1L, TRAF3, TRAF7, TRAK1, TRAK2, TRAPPC10, TRAPPC14, TRAPPC8, TRH, TRHDE, TRIM3, TRIM36, TRIM37, TRIM47, TRIM62, TRIM65, TRPC1, TRPC7, TRPV2, TRPV4, TSC2, TSLIG1, TSNAXIP1, TSPAN13, TSPAN14, TSPAN18, TSPAN19, TSPAN33, TSPAN5, TSPAN7, TSPAN9, TSPOAP1, TSPYL5, TTC21A, TTC3, TTC31, TTC7B, TTC8, TTLL7, TTN, TUB, TUBA4A, TUBB, TUBB4B, TULP1, TULP4, TUT4, TXNL4A, UACA, UBAP1L, UBE2Q2, UBE2QL1, UBE4B, UBL3, UBR7, UBXN10, UBXN11, UBXN6, UCHL1, UCKL1, UGCG, ULK3, UNC119, UNC13B, UNC80, UPF1, UPP1, UQCC2, UQCC5, UQCRH, USH2A, USP12, USP19, USP2, USP32, USP33, USP34, USP9X, USP9Y, UVSSA, VANGL1, VARS1, VARS2, VCP, VOPP1, VPS26B, VPS36, VPS37A, VPS37B, VPS39, VPS9D1, VRK3, VSTM2L, VTN, VWA8, VXN, WARS1, WASF3, WBP2, WDR1, WDR11, WDR17, WDR26, WDR31, WDR35, WDR41, WDR47, WDR62, WDR7, WDR77, WDTC1, WFDC1, WHRN, WIZ, WNK2, WRNIP1, WSCD1, WWC1, WWC2, WWP1, WWP2, XK, XKR4, XKR7, XPNPEP1, XPO1, XPO4, XPO5, YBX1, YIF1B, YLPM1, ZBED5, ZBTB34, ZBTB4, ZBTB7A, ZCCHC14, ZCCHC8, ZDBF2, ZDHHC12, ZDHHC18, ZDHHC2, ZDHHC21, ZDHHC7, ZER1, ZFAND4, ZFP36L2, ZFR2, ZFYVE27, ZMAT1, ZMYND12, ZNF30, ZNF362, ZNF385A, ZNF385D, ZNF417, ZNF462, ZNF473, ZNF512B, ZNF540, ZNF569, ZNF585B, ZNF589, ZNF605, ZNF69, ZNF76, ZNF772, ZNF778, ZNF83, ZNF853, ZNF875, ZNG1A, ZNRF2, ZRANB1, ZSCAN30, ZSWIM3, ZSWIM5
